Gene lists read by software from the paper's tables and supplementary files (Rummagene). Names were converted to human gene symbols, whatever the organism studied; row order is not kept.

Genes (2209): MME, TEX2, SRCAP, RAB40B, TRPS1, CTCFL, FAM20B, ZNF141, CEP19, PRDM13, EMSY, CCNL2, PLEKHA1, NRDC, BCLAF1, CDK2AP2, ZNF708, DERL1, NAGK, PHAX, STAT6, HBS1L, HMGN5, EPPIN, PIDD1, MTCL3, ZNF347, BLVRB, ABCG2, ZWINT, RBMS2, CAPN9, KCNF1, INTS4, DIABLO, NLGN4X, TAF9, SERPINH1, SLCO1B1, MGP, RNASEH1, COL12A1, CCT7, ZBTB45, UQCRC2, ASPN, OXA1L, TGFB1I1, ORC6, LRP4, OR10H5, INPP5A, GSPT2, ZNF207, KHDC1, ADM2, MANEAL, EDN2, AGT, TINF2, TRPC4, ARFIP2, POLR2H, DPYSL3, FKRP, TOB1, GPR63, PVALB, GPRC5A, CCNI, SULT1B1, ZC3H4, THAP3, ZNF136, PLCB4, PTP4A1, TMTC3, PPIA, TNFSF15, GABRE, L1CAM, RXRB, TMEM248, GEM, WFDC6, PIAS2, DGCR8, GRIK2, MYBBP1A, TPRKB, CHMP7, ATP6V1A, GSTA1, HEATR5A, RPL7A, OAZ1, PCLAF, C1orf50, RNF222, FOXG1, UFSP2, ZNF254, ACADM, GRHL2, MMD, S100A1, KLC1, CDV3, GRWD1, TYMS, WDR6, GORASP2, PMAIP1, OTUD1, PRSS16, ZFR2, NOC3L, GPC4, OR2J3, ORMDL2, PTRH2, LCAT, IL22RA1, AOX1, CDKL1, IFNG, SLFN13, CEP152, GRTP1, TLR1, VPS33A, SHISAL1, LRRC8D, LIG1, DOCK10, CRYGC, CXorf38, CNTRL, ZNF426, TASOR2, BAG3, CXCL13, SMC4, GDF7, KIF1C, SOX3, KAT2B, PPM1D, ATP1A2, C1QTNF1, FARP1, MAGT1, ZNF680, LPCAT1, OR2W1, PDE12, PLS1, CA2, ERBIN, COA4, GPR107, TERF2, PDIA5, INSR, GPR22, CDK19, NDUFA1, MDH1, CCDC144A, NR0B2, SCN2A, GNE, PAK1, RNF187, MEF2D, AGPAT3, UBR3, ADGB, FBXL13, METTL9, RNASE6, CPA4, TAC3, EI24, SEM1, ADGRG6, CYP24A1, DGKI, HPS4, SIPA1, IFT38, CCDC25, CTNS, DLGAP4, ENOSF1, PRR7, PDIK1L, FGF9, BCL3, TCOF1, ZNF354A, SERPINA3, KRTAP5-7, CPM, TERT, CTDNEP1, TAS2R9, ACTL9, LMOD3, AAMDC, ADAMTS12, LRFN3, PTCD3, BRCA1, ZNF274, AKAP5, CREBRF, NSF, VIM, KIAA0408, RPS6KA6, TUSC3, UBQLN3, VAV1, DNAAF10, UBE2V2, BLOC1S5, RAB31, TMF1, CYP27B1, IL12A, ADAM18, NXPH4, NARS2, OVCH2, AKT1, COL15A1, ELAVL2, TYRO3, EMC3, SSBP2, TCF12, SS18, WDR83OS, PDK4, POLR2F, CDK10, GMPS, TUBGCP5, CASP10, IMP3, LOXL2, USO1, ACSL3, GDI1, PFDN5, VAMP7, SP4, CLTA, AGTR1, SDE2, KRT32, KIF21B, FAF1, TMPRSS6, INPP5K, TRPV2, ATF6B, IGFLR1, COL1A2, TRPC7, CENPQ, IGFBP5, TMEM254, MIA3, YIPF4, STRADB, TESK1, PDK1, MEGF9, RAB3B, ZNF696, ECH1, SNAPC5, RBM4B, MCMBP, DMAC2, MIEN1, HIVEP3, SAFB, TANGO2, ATP5MC1, SMN1, HOXA9, EED, CRIM1, CHEK1, PDE4B, MYH9, KPNA2, GNA14, ZNF23, GLA, FRAT2, FRS3, OFD1, SNX22, JOSD1, ITGA2, ASPM, CYP2W1, ZNF839, CD82, MRPS28, MTCP1, ETV4, NKX3-2, FASLG, CBX5, JAM2, OAZ2, OR10H1, HMGN1, ARPP19, NGDN, HSPA1B, MINDY2, KIF3A, FKTN, SKIL, PPIC, XRCC2, PFKP, GDAP1, COX5A, PCDHA6, MSRB3, TUSC2, DNLZ, PTBP3, GHSR, RSRC2, TRIOBP, RACGAP1, DERA, CDK2, C6orf132, DSCC1, PURB, DCP1A, MSMO1, TFPT, STK16, ATXN2L, ABCA1, SAMD14, FKBP9, CAPZA1, RAB27A, FADS2, DUSP21, ZBTB18, VIPAS39, CCND1, ACE2, CXCR4, METTL4, NSL1, CNOT4, KREMEN1, GDE1, ZNF208, CHM, RMI1, KCTD14, ZNF423, SACM1L, INPP5D, CAD, TNP2, YAP1, HLA-DQB2, JTB, TNS2, OSTF1, TLE4, RAB3GAP1, FOXM1, TRIM65, APOO, SRSF6, SDHB, VTN, PDHA2, TK1, CHORDC1, PRRG3, NR4A3, SLC35D2, RAB8A, CAV1, PCDHB8, PKD2, PTPN14, NMRK1, ELF4, HIPK3, SCGB1D1, PANK3, RASSF9, GPR156, TMCC2, PDLIM1, DIS3, JARID2, F13B, UGGT1, SLC28A1, EMC7, CPAP, RAE1, EIF4A1, E2F7, PPT1, TSPAN13, FUT8, EIF4E, PSTPIP2, MTHFS, SMG6, CYP4A22, SDHAF3, MAP1LC3C, SLAMF1, MCM8, ATP6AP1, TRMO, STX12, UQCRB, ZSCAN16, UBL3, RSRP1, RGS3, CSNK1A1, SLC16A4, PFAS, HEXA, CEMIP2, ZNF417, GPX4, RAD23B, PDCL3, GUF1, PPP2R2A, NKPD1, CYP4F11, IDH2, NR2C2, PDE11A, PIPOX, IFRD2, RUVBL1, DNMBP, TSFM, SSH1, ALG9, TTC8, TAF13, BOLA2, CHAF1A, NUS1, AK4, DEFB4B, PCYOX1, BORCS6, TBC1D2B, STARD7, BTG1, PDGFRA, ZDHHC22, NUDC, RNF38, SLC25A23, ALG3, GID4, AIFM1, SFMBT1, GCH1, DCAF10, B3GALT1, MADD, CACNB2, IL1R2, NFE2L2, IFNGR2, CST3, POLE3, CDC50B, SFRP4, NFKB1, MCTP2, ZFAND4, KMT2C, CACNA1S, THEMIS2, TAF4B, PAPPA, KMT5A, ZNF677, CYP4F8, PSMC1, PIP5K1C, MED9, NSA2, FBXO3, RBM48, FKBP2, GGH, XRCC5, FAXC, SMPDL3A, LIF, ZBTB20, LRRC8E, DDX6, MPC1, LRRTM4, ADAM9, CYLC2, DGAT1, IFNAR1, FOXJ2, GGT7, NOP10, TOX, CREG1, TAB1, LARS1, FAM177A1, GALNT11, EIF4A3, MAP1B, TCTA, ZNF468, FANCC, CMC2, RPA3, ASF1B, LTA4H, TMEM168, ROGDI, SUSD5, TSPAN14, CTH, SLC2A6, RPL39, ADGRG7, SH3BP2, DPP8, RPN1, ERAP1, ANKRD52, DHRS11, RARS2, RPLP1, TNFSF9, PER3, LDB2, GNL3, FNDC3B, PARK7, PLCB2, REEP3, POMP, GGA3, DPH1, HSPA6, HNF4A, YOD1, NCAM2, TAS2R13, FOXF2, EIF5AL1, CLEC2B, BTG2, NELFCD, COASY, ARL4A, PSMB8, TMX4, IGSF6, MAPK1, CYLD, CHEK2, ZNF410, TSHZ1, TRIM44, COL5A1, HOXC4, PSAT1, COX7A2L, SV2B, DYRK2, SEC22A, ABCG4, GALT, TMEM74B, KREMEN2, PBXIP1, ZFPM2, DCTPP1, FOXN3, GNRHR, NUP153, CCNB1IP1, VCP, PHPT1, ANXA1, PPP1CC, ACTR5, CPNE6, MAGEC3, SLC1A6, LIN28A, CXCL9, NDUFB11, POLR3A, PDE4DIP, NSUN5, ALX1, CHST15, TNKS, WDHD1, TSHB, SRP9, DYRK1A, USB1, SELENBP1, PLXNC1, ZNF548, RBM3, ATP7B, PRR14, KDM4A, LAMP3, UBE2E1, CES1, UGDH, DCTN3, BMP8B, MRPL58, ADAM29, TRIM58, FSTL1, ACBD3, NPTXR, MMP8, NUCB2, ITGAX, ANAPC13, CDC25B, ADAR, CREBZF, CASP3, ZNF813, NCBP1, COMMD3, RFX7, SLC19A2, FOLH1, HSPA1L, RAB32, RCOR1, HSPB7, OR1A2, GTF2H3, IGF1, OTULINL, GKN1, CPB2, PSMB7, CCN2, PDZRN3, TIMCC, TP53I3, ABCD1, RPL14, RNASE1, EHD2, MAP4K3, LHX6, ZNF85, TPM3, LONP1, METAP2, RTCB, IL7R, TKFC, HNRNPD, MRPS10, CARS2, PRR5L, H2AZ1, CDCA3, CRADD, MAGEA9B, RPL37, MCUB, TSPAN12, KRTAP5-3, DONSON, COL4A4, ICAM5, C2orf68, MED16, PLOD2, CCNG1, MYOG, RYR3, INKA2, BMP2K, MTX1, RNF144A, TBCCD1, PIK3CG, WDR25, SOX11, NABP1, RAD51D, CES3, NDUFB5, ENTPD7, HSD17B14, UBE3C, OR2F2, PIM1, STOML2, PRY2, PMF1, ETF1, SPPL3, CYP11B2, CHST12, USP3, POTEG, NT5DC2, ACSF2, GTF2A1, DNASE2, SRGN, KPNA6, HMGB1, PPDPF, TRPV6, PAF1, RNF6, TIAL1, CHIC2, PPP1R14B, ALG1, MNAT1, CMBL, MPHOSPH8, GSTT2, LRRC40, NUCKS1, CLOCK, HOXB1, SMIM9, ATP6V0D1, PPP2CA, PPP1R15B, PCSK1, PEX5L, CADM1, TUB, ADGRL2, EPHX1, DVL3, SUDS3, COPZ2, SRF, AGPAT5, TIPE1, BRDT, THAP10, ZNHIT1, NACC2, ZNF318, ZNHIT2, METTL2B, ATAD2B, SIRT4, NIP7, HNRNPA1, TSPAN3, PTPRO, SNRPN, RGS17, MAT2A, TOP1, FMC1-LUC7L2, MLXIP, UXT, SERPINB2, NSMAF, UBE2H, BAHD1, FAM168B, PDGFB, SDC3, GRB14, ADNP2, POU2F1, TRAM1, RXFP3, ANKRD40CL, RAD54L, MAGEA9, DNAJA3, KIAA0586, GATA4, TIMM29, CD248, CNTLN, SLC16A5, CAB39L, HTT, ZYG11B, KANK2, DUSP14, DNAL4, ARSL, COLEC12, FAM135A, FASN, KLHL42, SPATA6, ALPI, IFI16, DYRK3, GRM8, EPB41L3, CXCR1, SEC61A2, KCND1, CGAS, UBA2, IRGC, C1orf115, ERI2, EGR3, PIGA, SEC24A, DNAJA2, RAP2C, HOXA13, TENT5B, SOD1, OXSR1, CDK6, ST18, SUPT5H, ATP1A3, PLPP1, SND1, SCO2, HNRNPH1, TSLIG3A, TXNRD1, RAB30, ZNF133, SEPTIN7, RORC, ATXN3, DEPDC1, TADA3, DMXL2, RRAD, SLC10A3, MGST3, IVNS1ABP, ATAD3C, ROM1, GABRB3, TSEN34, LILRA4, SOCS6, INHA, ZKSCAN7, ABCF1, LRRC58, GMEB1, TAGLN, TTK, MXI1, GYS1, GNA13, ARF1, OR10H2, EXT2, ROS1, TMEM187, INTS7, S100A7A, GCNT2, ARGFX, AKAP6, MAGEA11, SLC35B3, SLC26A2, TTLL12, DEFB4A, ANO2, HEXB, CCN1, RBM4, POLG, CCDC181, ARL4C, CRYL1, RNF24, HAS2, LRRC20, STX1A, COL4A5, MATR3, SUN1, RNF111, MAP2K4, MEGF8, MED24, C8orf33, KCNA5, MYBPC1, FAM3A, CISH, POLR3G, NMD3, CCNA2, TMCC1, PARP6, HADH, ACTG1, PSMC6, TMEM230, TRAFD1, EFNA2, DYNC2LI1, ZNF549, TMSB4X, USP20, MDM2, ODAM, KRT8, PNMT, FOXD2, ANXA8, MYT1L, MCUR1, FOXO3, SPC25, ZNF551, DNAJC11, BCL11B, UPF3B, POLD4, MSI1, DIPK2B, GLTP, TUBGCP4, PNPLA3, ABCB6, URB2, IPO9, CEP83, BGLAP, OSTM1, KIAA0232, PAQR6, POGLUT2, WNT5A, ARHGEF5, ZNF302, TEX30, PQBP1, CYP2D6, PACRG, TAGLN3, INPP5B, NTNG1, GRK2, SYNE2, LYPLA1, CCDC90B, SOWAHC, ARMC7, KLHL24, C6orf15, AGMAT, PHKA2, HGD, MAN2A1, IFIH1, NMRK2, CIAO1, DCAF16, UEVLD, TMEM62, TNRC6B, RBM41, DNAJC2, GABARAP, GSTK1, HDAC5, DCTN4, CEP85, GATA2, ODF2, XK, HSPA13, PEX11A, TULP4, ARRB1, C1orf216, IER3, CNBP, MEF2C, SSC5D, TCTN2, METRN, ERC1, TRMT2A, CYB561A3, TTI2, RAB36, PITPNC1, ATP11A, EIF4H, LRP1B, LMNB1, GPR183, ZNF384, KPNA5, ZNF793, WARS1, CCDC170, ARMC8, GAS2, CAV2, ELP1, DEFA1, EXOC6B, ZNF70, MYEF2, ANKRD36B, GAL3ST1, EDEM3, TRMT2B, IFITM3, NUDT3, SEPTIN14, RHOQ, SLC7A1, PLCB3, STARD5, ZBTB24, MAD2L1, AGTPBP1, PNOC, LMAN2L, RAI14, HECA, CD28, SF3B2, FGF23, LIPG, PHLDA2, ARAP2, ALPK3, COL4A6, MAT2B, PDCD10, CHMP3, GALNT7, ATP2B1, SHOC2, EEF1A1, CRELD1, TRAF5, NDUFB1, CD55, BMPR2, BLNK, RBM15B, KCNH4, ZKSCAN3, IGF2R, IBSP, CACNG8, CKS2, ADARB1, LRRC17, MESD, CCR6, EHD1, SYNGR1, CASQ1, HSF2, ALDH6A1, HAGH, GLI2, TMEM131L, PMPCA, CA1, GRB7, CYTH2, HSF4, CRIP2, FBLN5, DSC1, CASD1, MPV17, PPP3R1, GFOD2, LY6D, QSOX1, RFX1, BNC2, QPRT, NUFIP2, CLEC17A, DNAJB4, FGD4, MRPL22, SLC7A11, NR2E1, STK26, LUC7L2, ZNF480, ZNF140, HEMK2, TRMT9B, PCNT, RCBTB1, PLGRKT, PBX3, RASGRP3, PSMC4, PLXNA4, ZDHHC18, ACVR1, GPN2, ABCA6, NUBPL, DYNC2I1, PRKN, SNAP91, ZNF175, SLC39A6, ALDOA, KCNQ2, CNTFR, SLC25A36, BORCS7, CHSY1, MT1M, EPHA2, ADPGK, APBB2, MT1HL1, FKBP1B, HPN, CXADR, JUN, TASP1, ARMH4, CMKLR2, NKD2, FAHD2B, P2RX2, RPL28, CDIPT, LUC7L, MVD, SPRR1A, TSKU, MYOZ3, LZIC, ANXA3, TOP2B, TRAM2, H1-3, NAA40, PRPS2, SLFN12, CST2, RABL3, NUBP2, IL17RC, MRPS15, SEC61G, FAM107B, MCM7, FGB, PRIM1, SLC35E1, ZNF652, DBNL, AGL, PPP4R3A, IMPG1, FBXO28, SH2B3, RNFT2, KEAP1, TRAF3, C11orf16, CNOT12, AGR2, PPAT, SHE, BCHE, TGM1, TRIM68, BMF, DDX60, ZNF566, DBT, STIL, RBM19, ST8SIA2, SNRPD1, MREG, CCDC28A, HARBI1, GLRX, MRM2, EIF2B1, PHC3, EIF2AK3, TEAD3, RDH11, TRAT1, PDGFRL, GPR26, RB1, RRP36, CYP2F1, NME5, MNDA, CSTF2, PEX13, SNX2, TFB2M, TSGA10, KLHDC10, TMEM41B, CPSF7, FKBP4, BRSK2, CHST7, MLNR, NRBP1, ART4, ARK2N, ANXA5, NAP1L1, SNRPC, XDH, BATF3, INPP5J, SFXN1, LSM1, HSPD1, ADGRE5, MMP23B, KDM5D, NYX, TRIM17, PLXNA2, TMPRSS11E, SLC67A2, MTMR12, TXLNA, RAD54L2, MTREX, CCN6, PBX2, SETD5, GJA5, FAHD2A, TMEM50B, GTPBP4, MKRN1, EP300, IL20RA, CELA3B, ARL17A, CLN8, S100A7, MT-ND6, SCGB1D2, TIGAR, ARHGEF39, CPA1, ZNF669, MPDU1, ZNF784, NOP2, MRPS2, CDH5, SH3BP1, POLR2E, ADRA2A, ATP1A1, CACNB4, PAQR4, RNF11, CYTIP, ELOVL2, HNRNPA2B1, GREB1L, PUS7, PLAC8, TARBP2, VANGL1, SASS6, PHF24, RNASET2, ZNF608, CBLL1, FDFT1, ELOA2, CNNM2, CASP8, SMNDC1, WDR91, COX8A, CASP9, CPN2, MTARC2, SMAD7, SAMD8, KCNN2, MAP3K12, FAM114A2, TRAPPC13, TRANK1, OR2S2, GSTO1, MTA3, SHISA9, CCL7, LETM1, BMAL2, ZNF451, TMEM208, SLC9D1, FBXO11, NET1, EBNA1BP2, SSX7, ZBTB25, IGF1R, IL17RB, DCSTAMP, POU2F3, ZMAT4, SMAD6, COQ9, MICA, COL22A1, KDELR1, TFEB, DIP2A, TRIB1, CRTAM, WRAP73, E2F4, MPI, SKP1, LRPAP1, RPGRIP1, MORN2, ADNP, SPART, PTPRJ, CHAC1, PSME1, CA9, TDRD7, KIF4A, RCN2, ARL8B, ADAMTS1, UMPS, IL33R, NUP42, WASHC4, KLHL15, MAGIX, PODXL, RELB, PALD1, CMTM6, H4C15, ZNF672, ASTN2, TM9SF3, LACTB2, MIOX, TMEM165, S100P, MAPK6, OCIAD2, PHGDH, FBXO24, SIRAL2, PCCB, PKIA, GOLGB1, CDH9, RRAS2, CEND1, PACC1, TMEM132A, ELAVL3, WASF2, RAVER2, PHAF1, MMP10, WLS, TNFSF10, PCNA, HSPA8, ACADSB, ANXA8L1, IDI1, RTL10, OTUD6A, SIX1, ARHGAP44, CCND2, FGGY, NVL, FN1, ITM2A, ZNF664, NUDT19, ACVR1B, CLPP, SERPINI2, PTGS2, SIX5, EAF2, GLRX2, TUBD1, AEN, HSD11B1, KRT222, SF3B3, MINDY1, BEND4, H4C14, DCTD, PIM2, CYCS, TTPAL, IL13RA2, GPALPP1, MAST4, SRRM2, ARMC1, FBXW7, CTSV, MED22, SUGCT, MINAR1, PCOLCE2, CYP4A11, WNK1, GSR, SLC5A3, TADA2A, GTF2A2, HACD4, FOXJ3, KHK, SERP1, NDUFB4, TCEAL9, MUC7, CYRIB, PNKP, PRKD2, FAABTP, DHX35, MLN, SLC30A10, MTHFD1, TOM1L2, ACADS, SNRNP70, PCK1, EVI2A, GALR2, GTF2IRD2B, DHX30, UBR4, SORCS3, P2RY6, TMED5, CSPG5, CERK, FIG4, STUB1, CDK14, BTBD8, CPSF2, GPNMB, TET3, MED23, TMEM50A, RNF125, EP400, PRR4, ULK2, HSD17B2, PODNL1, ADAP2, ALMS1, IGHMBP2, DNAJC6, EZH2, RANGAP1, BOLA2B, TIPARP, KRT4, RAN, MBIP, GPR39, SECISBP2, CXCL6, ZBED1, GAN, USP6, DUSP22, SLC38A6, F3, SLC17A5, ZNF616, RPS6KB2, RAB3A, DRD3, POTEF, ZMIZ2, LSM3, TIMM10, RORB, PLCH2, MTERF1, UNC13A, NWD1, TIA1, TXK, DUT, VDAC1, C5AR1, MAPKAP1, COL4A2, ZNF747, MAFG, NDUFA5, SMAD1, VNN2, TRAPPC3, RBMY1F, TRIM22, RASGRF1, PMP22, TSPYL1, CHTOP, RBM12B, PSMD7, CBX6, RGS20, CCNDBP1, GUSB, ZKSCAN1, SRP14, PDHX, LIG4, TNS4, AKIRIN1, ANAPC1, SERPINB5, ADIPOR1, CYB5R4, TBC1D13, IER3IP1, ENOX1, CDK5R1, IARS2, MEAF6, KLRC4, SLC38A10, MED31, NME2, STMN3, DEFA3, RNF216, CBLC, DPF3, TRIM6-TRIM34, USP18, RPL13A, GADD45GIP1, BMP2, ARL5A, ECT2, GSTT2B, CSNK1E, POFUT2, EIF4G2, RCBTB2, SNURF, REEP4, KIF1B, PRY, TFDP2, CNIH4, NAA50, ITFG1, FICD, CACNG3, NKX2-5, KLRC2, UBB, STON1-GTF2A1L, CXCR6, ORAI2, POU4F1, CHD9, CDKN2D, NOA1, C19orf47, AP1S3, PLAG1, TMC7, PFN2, HECTD3, C1D, IPO13, DCUN1D2, DENND6A, CSNK1G1, NPRL2, IGFBP4, TMEM156, GALR3, RNF2, RRS1, SLC38A2, SNX1, DCBLD2, NEK4, IRF4, RAB23, ATP5MJ, CKS1B, TAOK1, CLSTN1, PPTC7, FGFR3, PAK6, SLBP, NKX2-2, CNNM3, NEMP2, CIB1, CRYAA, MFHAS1, EIF1AX, RASIP1, SPAG1, DLC1, ZNF324B, CDKL2, CYBRD1, TAX1BP3, ZNF195, CDK9, ELAPOR1, RHCG, LDHB, REPIN1, MFSD12, PDCD4, GABRA3, ANKRD46, ARPC5, HTRA1, BMPR1A, TMEM154, DTNB, RAB28, NELFE, NPTN, POU4F3, DHODH, ERCC8, UTP6, TOR4A, GALNT3, TSC22D2, SMN2, DCHS2, HAUS8, HERPUD1, NDUFS7, TMSB15A, S100A2, TRIM6, NUCLEOLIN, MAP4K2, SFPQ, TLR4, TAF9B, GABBR1, ITGB2, CHERP, RPL22, SREK1IP1, TPD52L2, ZNF584, MANSC1, RAP1B, CSN3, FTH1, NOX3, HSF1, ZFY, EFNA4, DPM1, MARCHF3, CCDC15, MB, G3BP1, TCN1, PDSS2, ERAP2, PCYT1A, NDUFS8, PARP4, IER5, ISYNA1, CCL2, UQCR11, FDXR, TAS2R10, GPATCH2, ATP6AP2, GPR135, CH25H, PRKX, CTSD, NRN1, ASNS, GNB3, WDPCP, FKBP14, POLR2G, CAAP1, METTL16, RBM27, CDK18, BLOC1S2, TPO, GMNN, AQR, RABGAP1L, DNAJC12, CYB561D2, POP4, KANSL3, GPR17, ZNF772, CPT1A, CLIC1, PTPRT, GINS1, BACE2, SLC2A4RG, C3, SCARA3, GSDME, PARP11, SLC22A13, FPR1, AP3M2, BTN3A3, RPRD2, ENDOG, RAD51, GINS4, CA11, KIFC3, SUCO, TRMT11, SLC25A28, SACS, IL18, EFCAB14, HNRNPR, CHMP6, BNC1, ABCD4, CCNE1, GDF11, LBH, CNPY3, FZD5, KLRC1, CRYZ, ADM, FHL5, SLC6A9, RECQL, ABHD18, CBY1, CHST4, PHLDA1, GALK1, SSR3, CAMK4, WDR4, ZNF81, PGPEP1, MARCHF1, TNFAIP3, WASHC3, AFAP1, TCEAL1, TMEM192, ZNF101, SYNCRIP, EIF5, LAIR1, GABRG3, PHLPP2, TGFBI, ZDHHC7, FBXL6, CTSZ, SLC17A6, CDH1, INSL4, BRD8, SPIDR, RIPK4, SALL1, NEK9, GSTP1, KDM7A, RGCC, SLC6A16, PRKAA1, RAPGEF4, CDC73, G3BP2, TRAPPC6A, TRPM1, CATSPERB, TRIM13, IFI44, SI, CASP7, HROB, SPOUT1, ECPAS, ING2, UBN2, GNB5, MICU2, TRIP6, DPY19L1, SLC25A44, SLC6A14, SNAI1, LMCD1, BACE1, CFI, G6PD, RTF1, BATF, TRIB3, TRAP1, PCBP3, CLINT1, SLC4A1, PKN1, GPR27, SRPRA, SLC35F5, ANTXR1, GBP2, EID2B, DCAF8, MPC2, LGALSL, ASXL3, SPECC1L, KIAA1958, GTF2IRD2, LRRC2, ID1, ADI1, STEAP2, NCAPG2, ACOX2, VPS54, ABHD2, RTL8A, SLC27A6, CMPK1, FRMPD3, ST8SIA4, CCSER2, APOF, TLX3, RAB11FIP1, JAG1, CASP4, MTDH, MORC3, SCP2, VANGL2, MANF, SUPT3H, ICMT, CDC50A, BID, FBXO5, DDIT4, SETD1B, UFC1, KRT18, NRL, ZMYM1, HOXB7, QDPR, NAMPT, FCN2, DGKZ, SLC22A8, MCC, SRPX, TLX1, RPS6KC1, CRLF1, CCL27, ARNT2, TOR1B, LSAMP, SPRY1, SOX5, CHD4, PLEKHG2, SMARCE1, IFRD1, GAPVD1, IDH3B, SPRY2, MPDZ, CAMKMT, CDC14B, PFKFB3, AMDHD2, PHF20, TP53TG5, ACBD5, RPL6, RAD51C, CHPF, OXCT1, TIPRL, ATF3, LIAS, MRPS16, SNU13, SIDT1, PCDHA11, ZCCHC8, GFUS, SPATA2, FUS, HIPK1, ATAT1, ZNF860, UTP4, FMO3, FAM193A, GSTM5, VEGFD, TNFRSF11A, PLIN3, ERCC6L, DTL, DDX19B, MCM3, CARD14, SSR1, DDX3X, RRAGC, SLC13A4, TIMP1, KLHL27, ARFRP1, MRM1, IAPP, ACTR8, USP9X, STAG1, TPPP, PRKCD, C1QB, JCAD, GREM2, PTEN, DPPA4, SERPINB1, RRP15, MTERF4, SMYD2, VPS41, TPMT, ZBTB38, AK3, AUP1, IL36RN, CYTH1, ZBTB40, ARID3B, FOXE1, BCR, CD36, THOC7, POLA1, SMPD3, MT-CO2, OTUD4, BRD3, EMC6, CLIC2, ORMDL3, MTCH2, B3GALT5, UGT2A1, GREB1, EIF1AY, ITGA3, HSD17B11, MORC4, LARP1, SLC31A1, FH, GADD45A, BHLHE40, PSMD5, HSD3B1, IYD, MAML1, MRPL18, TULP2, LAMA3, RGS16, RLF, SOD2, ZNF134, ZNF573, BRD4, DDB2, SMCR8, VPREB1, SLC34A2, BABAM1, GPBP1L1, ALKBH4, PDE4C, LGMN, FOLR2, SYNE1, PDF, MYH10, HSPA12A, DAB2, ATP2A2, SPRING1, DUSP1, HSPA4, BCL7B, NAE1, BUD31, GFOD1, DUSP7, ACAA2, KLF10, SEMA6B, GDF10, PCDHA4, CYP2D7, H2BC18, HPSE, YIF1A, FGL2, HYCC2, PBLD, HMOX1, NAT1, ISOC2, VPS13C, SLC35C1, CEMP1, PIK3R4, POTEJ, MRPS18B, ATP8B1, KLHL21, SCD, SSH2, PPP2R5D, RASAL2, MYO6, HNRNPA0, CRISPLD2, CES2, MATN3, BBLN, YIPF5, GP1BB, TRAPPC1, C1GALT1C1, ICE1, SAXO6, IGSF3, CPSF1, KCTD9, ICA1L, RABGGTA, ZNF84, CLSTN2, STXBP3, SH3GL2, SLC3A2, GASK1B, DMXL1, TRIM36, RSBN1L, ABCC3, UNC93B1, IL1R1, PCCA, NFKBIE, HNRNPM, LRIT3, ADAM17, EMP3, IL3, SESN1, PNRC1, GSK3B, HGF, PTPN1, MCL1, CSGALNACT2, GET1, MEP1A, OTC, MKNK1, STRN, ZNF35, DUSP12, DDX25, TNRC6A, SSX2IP, ZSWIM6, GET3, COQ2, MRPS34, TRAF1, ARMCX2, FES, USP14, SMS, TRIM72, ZNF556, ZNF862, PDE4A, NTSR1, UBE2K, PRICKLE3, PRKAR2A, SLC26A4, RSAD2, IKZF1, LRRC27, LYZ, CMC4
Column: mmc5.xlsx-Sheet1-Unnamed_2
Caption: Multimedia component 5

Paper: PMC7520427 (part 2 of 2)
